Paper: PMC9170958
Gene lists read by software from the paper's tables and supplementary files (Rummagene). Names were converted to human gene symbols, whatever the organism studied; row order is not kept.

Column: fphar-13-914499.nxml--Channel
Caption: previous sections, several techniques were used to discover the TRP family of ion channels (**Table 3**)  A list of studies reporting the TRP ion channel drug discovery using techniques other than Ion Channel Reader (ICR) technologyTRPM2TRPC4TRPM8TRPM7TRPV1 and TRPM8TRPV1
Genes (5): TRPV6, TRPM8, TRPV1, TRPC5, TRPV2

Column: fphar-13-914499.nxml--TRP_Ion_Channel
Genes (5): TRPC4, TRPV1, TRPM7, TRPM2, TRPM8
